Paper: PMC10290401
Source: Rummagene, which extracts columns of genes from supplementary tables. Genes are given as human symbols even where the study used another organism, and not in the table's order.

Column: 13045_2023_Article_1460.pdf-12-Targets
Genes (11): CD19, CD22, CD38, CD40, CD44, CXCR4, IL3RA, KIT, PTK7, PTPRC, TFRC
